Paper: PMC12846784
Gene lists read by software from the paper's tables and supplementary files (Rummagene). Names were converted to human gene symbols, whatever the organism studied; row order is not kept.

Column: thnov16p3870s2.xlsx-Table_S7-target
Genes (617): ABCB1, ABCB11, ABCC1, ABCC2, ABCC4, ABCC8, ABCC9, ABCG2, ABL1, ABL2, ACE, ACE2, ACHE, ACVR1, ACVR1B, ACVRL1, ADORA1, ADORA2A, ADORA2B, ADORA3, ADRA1A, ADRA1B, ADRA1D, ADRA2A, ADRA2B, ADRA2C, ADRB1, ADRB2, ADRB3, AGTR1, AGTR2, AKR1B1, AKR1C1, AKR1C3, AKT1, AKT2, AKT3, ALK, ALOX12, ALOX15, ALOX5, ALPI, ALPL, AMY1A, AOX1, APAF1, APEX1, APOBEC3G, AR, ATG4B, ATM, ATP1A1, ATP1A2, ATP1A3, ATP1A4, ATP1B1, ATP1B2, ATP1B3, ATP4A, ATP4B, AURKA, AURKB, AURKC, AVPR1A, AVPR2, AXL, BACE1, BCHE, BCL2, BCL2L1, BDKRB2, BLK, BMPR1A, BMX, BRAF, BRSK1, BTK, CA1, CA12, CA13, CA14, CA2, CA3, CA4, CA5A, CA5B, CA6, CA7, CA9, CACNA1B, CACNA1C, CACNA1D, CACNA1S, CAMK2A, CAMK2B, CAMK2D, CAMK2G, CAMKK2, CASP1, CASP3, CCKAR, CCKBR, CCNA1, CCNA2, CCNB1, CCNB2, CCNB3, CCND1, CCND2, CCND3, CCNE1, CCNE2, CCNH, CCNT1, CCR2, CCR4, CDC25B, CDC42BPA, CDK1, CDK2, CDK4, CDK5, CDK5R1, CDK6, CDK7, CDK8, CDK9, CHEK1, CHEK2, CHRM1, CHRM2, CHRM3, CHRM4, CHRM5, CHRNA1, CHRNA3, CHRNA4, CHRNA7, CHRNB1, CHRNB2, CHRNB4, CHRND, CHRNG, CHUK, CLK1, CLK2, CLK3, CLK4, CNR1, CNR2, CSF1R, CSK, CSNK1A1, CSNK1D, CSNK1E, CSNK1G1, CSNK1G2, CSNK2A1, CTDSP1, CTSB, CTSK, CXCR1, CXCR2, CXCR4, CYP11B1, CYP11B2, CYP17A1, CYP19A1, CYP1A1, CYP1A2, CYP1B1, CYP2B6, CYP2C19, CYP2C8, CYP2C9, CYP2D6, CYP3A4, CYP51A1, CYSLTR1, CYSLTR2, DAPK3, DDR1, DDR2, DHCR7, DHFR, DNMT1, DPP4, DRD1, DRD2, DRD3, DRD4, DRD5, DUSP3, DYRK1A, DYRK1B, DYRK2, DYRK3, EBP, EBPL, EDNRA, EDNRB, EGFR, EIF2AK2, EPHA2, EPHB2, EPHB4, EPHX2, ERBB2, ERBB4, ESR1, ESR2, ESRRA, ESRRB, ESRRG, F2, F3, FAAH, FER, FES, FFAR1, FGFR1, FGFR2, FGFR3, FGFR4, FKBP1A, FKBP1B, FLT1, FLT3, FLT4, FNTA, FNTB, FRK, FXYD2, FYN, G6PD, GAA, GABRA1, GABRA2, GABRA3, GABRA4, GABRA5, GABRA6, GABRB1, GABRB2, GABRB3, GABRD, GABRE, GABRG1, GABRG2, GABRG3, GABRP, GABRQ, GBA1, GLO1, GPBAR1, GPR17, GPR35, GPR55, GRIN1, GRIN2A, GRIN2B, GRIN2C, GRIN2D, GRIN3A, GRIN3B, GRM1, GRM5, GSK3A, GSK3B, HCAR2, HCK, HDAC1, HDAC10, HDAC11, HDAC2, HDAC3, HDAC4, HDAC5, HDAC6, HDAC7, HDAC8, HDAC9, HIF1A, HIPK2, HIPK4, HKDC1, HMGCR, HPGD, HRH1, HRH2, HRH3, HRH4, HSD17B1, HSD17B2, HSD17B3, HSP90AA1, HSP90AB1, HTR1A, HTR1B, HTR1D, HTR1F, HTR2A, HTR2B, HTR2C, HTR3A, HTR3B, HTR3C, HTR3D, HTR3E, HTR4, HTR5A, HTR6, HTR7, IDO1, IGF1R, IKBKB, INSR, IRAK1, IRAK4, ITGB3, ITK, JAK1, JAK2, JAK3, KARS1, KCNA3, KCNA5, KCNH2, KCNJ11, KDR, KIF11, KIT, LCK, LIMK1, LRRK2, LTA4H, LTK, LYN, MAOA, MAOB, MAP2K1, MAP2K2, MAP3K10, MAP4K2, MAP4K4, MAP4K5, MAPK1, MAPK10, MAPK11, MAPK12, MAPK13, MAPK14, MAPK3, MAPK8, MAPK9, MAPKAPK2, MARK2, MARK3, MARK4, MC3R, MC4R, MC5R, MCL1, MELK, MET, MGAM, MINK1, MKNK1, MKNK2, MMP1, MMP12, MMP13, MMP14, MMP2, MMP3, MMP8, MMP9, MPI, MST1R, MTNR1A, MTNR1B, MTOR, MYLK, NCOA1, NCOA3, NCOR2, NEK2, NEK4, NFKB1, NFKB2, NISCH, NOD2, NOS2, NOX1, NOX4, NPSR1, NPY1R, NPY2R, NQO2, NR0B1, NR1H2, NR1H3, NR1H4, NR1I2, NR3C1, NR3C2, NTRK1, NTRK2, NTRK3, OPRD1, OPRK1, OPRL1, OPRM1, OXER1, PAK1, PAK4, PARP1, PARP2, PDE10A, PDE11A, PDE1A, PDE1B, PDE1C, PDE2A, PDE3A, PDE3B, PDE4A, PDE4B, PDE4C, PDE4D, PDE5A, PDE6A, PDE6B, PDE6C, PDE6D, PDE6G, PDE6H, PDE7A, PDGFRA, PDGFRB, PDPK1, PGGT1B, PGR, PHKG2, PHOSPHO1, PI4KB, PIK3C2B, PIK3C3, PIK3CA, PIK3CB, PIK3CD, PIK3CG, PIK3R1, PIM1, PIM3, PKN1, PKN2, PLA2G1B, PLAU, PLD1, PLD2, PLK1, PLK3, PLK4, PMM2, PPARA, PPARD, PPARG, PPP3CA, PRCP, PRKAA1, PRKACA, PRKACB, PRKACG, PRKCA, PRKCB, PRKCD, PRKCE, PRKCG, PRKCH, PRKCI, PRKCQ, PRKCZ, PRKD1, PRKD2, PRKD3, PRKDC, PRKG1, PRKX, PRNP, PSMB1, PSMB2, PSMB5, PTAFR, PTGER3, PTGER4, PTGIR, PTGS1, PTGS2, PTK2, PTK2B, PTK6, PTPN1, PTPN22, RAF1, RARA, RARB, RARG, RELA, REN, RET, RIPK2, ROCK1, ROCK2, RORA, RORC, ROS1, RPS6KA1, RPS6KA3, RPS6KA5, RPS6KB1, RXRA, SCN1A, SCN2A, SCN3A, SCN4A, SCN5A, SCN9A, SCNN1A, SENP7, SGK2, SHBG, SIGMAR1, SIK2, SIRT1, SIRT2, SLC10A1, SLC22A1, SLC22A11, SLC22A2, SLC22A3, SLC22A6, SLC22A8, SLC29A1, SLC47A1, SLC47A2, SLC6A2, SLC6A3, SLC6A4, SLCO1B1, SLCO1B3, SLCO2B1, SLCO4C1, SLK, SMO, SOAT1, SPHK1, SRC, SRMS, SRPK1, SSTR4, STAT3, STK17A, STK3, STK33, SYK, TAAR1, TACR1, TACR2, TACR3, TAOK1, TBK1, TBXA2R, TBXAS1, TEC, TEK, TERT, TGFBR1, TGFBR2, THRA, THRB, TLR9, TNF, TNK2, TNKS, TNKS2, TOP1, TOP2A, TOP2B, TRAP1, TRPA1, TRPM8, TRPV1, TSHR, TSSK1B, TUBA1A, TUBA1B, TUBA1C, TUBA3C, TUBA3E, TUBA4A, TUBB, TUBB1, TUBB2A, TUBB2B, TUBB3, TUBB6, TUBB8, TXK, TYK2, TYMS, TYRO3, UBE2N, XBP1, XDH, YES1, ZAP70

Column: thnov16p3870s2.xlsx-Table_S8A-L
Genes (366): A2M, ACTR2, ADA, ADAM12, ADAM17, ADAM28, ADAM9, ADM, AGRN, AGT, ALOX5AP, ANGPT1, ANGPT2, ANGPTL1, ANXA1, APOD, APOE, APP, AREG, ARTN, B2M, BDNF, BGN, BMP2, BMP4, BMP6, BMP7, BMP8A, BMP8B, BST1, BTC, BTLA, C1QA, C1QTNF1, C3, C4A, C4B, C5, CALM1, CALM2, CALM3, CALR, CCL11, CCL13, CCL14, CCL17, CCL19, CCL2, CCL20, CCL21, CCL22, CCL24, CCL3, CCL4, CCL5, CCL8, CD14, CD1D, CD22, CD274, CD34, CD36, CD40LG, CD47, CD80, CD86, CDH1, CEACAM5, CEACAM6, CFH, CGN, CHAD, CKLF, CNTF, CNTN2, COL16A1, COL18A1, COL1A1, COL1A2, COL3A1, COL4A1, COL4A2, COL4A3, COL4A4, COL4A5, COL4A6, COL5A1, COL5A2, COL5A3, COL6A1, COL6A2, COL6A3, COL7A1, COL8A1, COMP, CORT, CP, CSF1, CSF3, CTHRC1, CX3CL1, CXCL1, CXCL10, CXCL11, CXCL12, CXCL13, CXCL16, CXCL2, CXCL3, CXCL6, CXCL9, DHH, DKK1, DKK2, DLL4, DSC1, DSC2, DSC3, DUSP18, EBI3, EDIL3, EDN1, EFEMP1, EFEMP2, EFNA1, EFNA2, EFNA3, EFNA4, EFNA5, EFNB1, EFNB2, EFNB3, EPGN, EREG, F10, F13A1, F8, FABP5, FARP2, FASLG, FBLN1, FBLN2, FBN1, FGF1, FGF11, FGF12, FGF13, FGF14, FGF17, FGF18, FGF2, FGF7, FLT3LG, FN1, FYN, GAS6, GDF11, GDF6, GDNF, GNAI2, GNAS, GNRH1, GPC3, GPC6, GREM1, HAS2, HBEGF, HDC, HGF, HLA-A, HLA-B, HLA-C, HLA-E, HLA-F, HPX, HSP90AA1, HSPA8, HSPG2, ICAM1, ICAM2, ICAM3, ICOSLG, IGF1, IGF2, IGFBP4, IL10, IL12A, IL15, IL16, IL18, IL1A, IL1B, IL1RN, IL23A, IL24, IL33, IL34, IL36A, IL36G, IL6, IL7, INHA, INHBA, INHBB, IRAK4, ITGB2, JAG1, JAG2, JAM3, KITLG, L1CAM, LAMA1, LAMA2, LAMA3, LAMA4, LAMA5, LAMB1, LAMB2, LAMB3, LAMC1, LAMC2, LAMC3, LGALS1, LGALS3BP, LGALS9, LIF, LILRB4, LPL, LTA, LTB, LTBP1, LTBP3, LUM, LY86, LYZ, MDK, MFGE8, MFNG, MICA, MICB, MMP1, MMP2, MMP7, MMP9, MRC1, NCAM1, NGF, NID1, NID2, NLGN1, NLGN2, NLGN3, NRG1, NRG2, NRTN, NTF3, NTF4, NTN1, NXPH3, OLFM2, OMG, OSM, PAPLN, PCSK9, PDGFA, PDGFB, PDGFC, PDGFD, PECAM1, PENK, PGF, PI3, PKM, PLAT, PLAU, PODXL, POMC, PROC, PROS1, PSAP, PSEN1, PSPN, PTDSS1, PTGS2, PTHLH, PTN, QDPR, RELN, RGMA, RGMB, RSPO1, RSPO2, RSPO3, RTN4, SAA1, SELPLG, SEMA3A, SEMA3C, SEMA3D, SEMA3G, SEMA4A, SEMA4C, SEMA4D, SEMA4F, SEMA6A, SEMA6D, SEMA7A, SERPINE1, SERPINE2, SERPING1, SFRP1, SFTPD, SHANK1, SLIT2, SLIT3, SORBS1, SPINT1, SPP1, SPTAN1, ST6GAL1, SYTL3, TCN2, TCTN1, TGFA, TGFB1, TGFB2, TGFB3, TGM2, THBS1, THBS2, TIMP1, TIMP2, TIMP3, TLN1, TNC, TNF, TNFSF11, TNFSF12, TNFSF13, TNFSF13B, TNFSF14, TNFSF15, TNFSF18, TNFSF4, TNFSF8, TPH1, TSLP, TYROBP, UBA52, UBC, VCAM1, VCAN, VCL, VEGFA, VEGFB, VEGFC, VIP, VTN, VWF, WNT11, WNT3, WNT3A, WNT4, WNT5A, WNT7B, ZG16B

Column: thnov16p3870s2.xlsx-Table_S8A-R
Genes (303): ABCA1, ACVR2A, ACVR2B, ADCY1, ADCY7, ADCY9, ADCYAP1R1, ADORA1, ADRA2A, ADRA2B, ADRB2, AGTR1, ALOX5, APCDD1, AQP1, AVPR2, AXL, BMPR1A, BMPR1B, BMPR2, BOC, C3AR1, C5AR1, C5AR2, CACNA1C, CANX, CAV1, CCR1, CCR10, CCR2, CCR4, CCR5, CCR6, CCR7, CD109, CD151, CD180, CD19, CD1A, CD22, CD247, CD28, CD36, CD38, CD3D, CD3G, CD4, CD40, CD44, CD63, CD72, CD79A, CD80, CD81, CD9, CDH6, CDON, CEACAM1, CHRM3, CNR1, CNTN1, COL13A1, COL17A1, CR1, CSF1R, CSF3R, CTLA4, CX3CR1, CXCR1, CXCR2, CXCR3, CXCR4, CXCR5, CXCR6, DDR1, DDR2, DPP4, DRD4, DSG1, DSG2, DYSF, EDNRA, EDNRB, EGFR, ENG, ENPEP, EPHA1, EPHA4, EPHA7, EPHB1, EPHB2, EPHB3, EPHB4, EPHB6, ERBB2, ERBB3, ESAM, F11R, F2R, F3, FAS, FGFR1, FGFR2, FGFR3, FGFRL1, FLT1, FLT3, FLT4, FPR1, FPR2, FZD1, FZD10, FZD2, FZD6, FZD7, FZD8, GFRA1, GFRA2, GFRA3, GNRHR, GP1BA, GPC1, GPC2, GPC4, GPIHBP1, GPR84, GRIN2C, HAVCR2, HFE, HLA-F, HRH1, HRH2, HTR2B, ICOS, IFITM1, IGF1R, IGF2R, IL10RA, IL10RB, IL12RB1, IL15RA, IL1R2, IL1RAP, IL20RB, IL22RA1, IL27RA, IL2RA, IL2RB, IL2RG, IL33R, IL36R, IL36RN, IL6R, IL6ST, IL7R, INSR, ITGA1, ITGA11, ITGA2, ITGA3, ITGA4, ITGA5, ITGA6, ITGA7, ITGA8, ITGA9, ITGAL, ITGAM, ITGAV, ITGAX, ITGB1, ITGB2, ITGB3, ITGB4, ITGB5, ITGB6, ITGB7, KCNA3, KCND1, KCNJ10, KCNQ3, KDR, KIT, KLRC1, KLRD1, KLRK1, LAIR1, LDLR, LEPR, LGR6, LIFR, LILRB1, LILRB2, LINGO1, LRP1, LRP5, LRP6, LY96, LYVE1, MAGED1, MC1R, MERTK, NCSTN, NEO1, NGFR, NOTCH1, NOTCH2, NOTCH3, NOTCH4, NRP1, NRP2, NRXN1, NRXN2, NRXN3, NT5E, NTRK1, NTRK2, NTRK3, OCLN, OSMR, PDCD1, PDE1A, PDE1B, PDGFRA, PDGFRB, PLAUR, PLD2, PLXNA1, PLXNA2, PLXNA4, PLXNB1, PLXNB2, PLXNC1, PLXND1, PROCR, PTCH2, PTH1R, PTPRA, PTPRC, PTPRF, PTPRS, PTPRU, PTPRZ1, RAMP2, RAMP3, RET, RIPK1, ROBO2, ROBO3, ROBO4, ROR2, RTN4R, RXRA, RYK, S1PR1, S1PR3, S1PR4, SCARB1, SCN5A, SDC2, SDC3, SDC4, SELE, SELL, SELP, SIRPA, SIRPG, SLC40A1, SORT1, SPN, SSTR2, ST14, TBXA2R, TEK, TGFBR1, TGFBR2, THBD, THY1, TLR1, TLR2, TLR4, TLR5, TLR6, TLR7, TMEM67, TMPRSS6, TNFRSF11B, TNFRSF13B, TNFRSF14, TNFRSF18, TNFRSF1A, TNFRSF1B, TNFRSF21, TNFRSF4, TNFRSF6B, TNFRSF8, TRAF2, TREM1, TYRO3, UNC5C, VANGL1, VIPR1, VIPR2

Column: thnov16p3870s2.xlsx-Table_S8C-L
Genes (42): ACTR2, ADAM9, AREG, CDH1, COL1A1, COL1A2, COL5A1, COL7A1, EFEMP1, EREG, FN1, GNAI2, HAS2, HGF, HSP90AA1, ICAM1, IL1A, IL1B, LAMA3, LAMB1, LAMB3, LAMC1, LAMC2, LAMC3, LGALS1, LGALS3BP, MMP7, PDGFC, PGF, PLAU, SEMA3A, SEMA3C, SERPINE1, SPP1, TGFA, TGFB1, THBS1, TNC, TNF, TSLP, VEGFA, VEGFC

Column: thnov16p3870s2.xlsx-Table_S8C-R
Genes (32): ADCY7, ADRB2, CAV1, CD151, CD36, CD44, COL17A1, EDNRA, EGFR, FLT1, FLT4, IGF1R, IL1RAP, IL7R, ITGA2, ITGA3, ITGA6, ITGA9, ITGAV, ITGB1, ITGB4, ITGB5, ITGB6, KDR, LYVE1, NRP1, NRP2, PLAUR, PLXNA1, TGFBR1, TNFRSF21, VANGL1

Column: thnov16p3870s2.xlsx-Table_S9-target
Genes (25): ACE, ALOX15, ATP4A, ATP4B, CA1, CA12, CA14, CA2, CA4, CA7, CA9, CACNA1C, CYP19A1, CYP1A2, GBA1, HCAR2, MAOB, NPSR1, PDE6D, PPARD, PPARG, RXRA, SCN4A, THRB, TSHR
